Paper: PMC7758463 (part 1 of 2)
Source: Rummagene, which extracts columns of genes from supplementary tables. Genes are given as human symbols even where the study used another organism, and not in the table's order.

Column: Table_8.XLSX-Table_S8-Supplementary_Table_S8_Mouse_orthologues_of_human_autism_spectrum_disorder-related_gene
Caption: orthologs and DEGs identical to ASD-related genes registered in the AutDB are shown in **Supplementary Tables 8**  Click here for additional data file
Genes (1130): HOXA1, LMX1B, DUSP22, DSCAM, LRFN5, FGFBP3, HSD11B1, GALNT8, ZNF18, GATM, RAB39B, TSC1, DOCK1, GABBR2, CHRNA7, LRP1, GPR139, CTNNA2, HLA-G, TCF4, SLC25A12, CSMD1, HCFC1, THBS1, NELL1, EGR3, KLF16, ABCA13, SLC6A4, ACTN4, SLC22A3, PECR, CHD8, AGAP1, LRRC1, UBN2, PCDHA8, ATP6V0A2, PCDHA9, GABRA3, SSRP1, PAFAH1B1, CHD5, SMC1A, EPHB6, TSPAN17, TYR, DCX, TRRAP, CACNA1H, GLO1, CACNA1G, AVP, DNAH3, CHKB, NRP2, MDGA2, MAPK3, TBX1, SMC3, DIAPH3, PLPPR4, CLTCL1, HDLBP, SLC9A6, KDM6B, ACTL6B, DLGAP3, SCN1A, MC4R, WASF1, VLDLR, ADARB1, RIT2, APBA2, MUC12, CAMK2A, OR52M1, CACNA2D1, ABAT, TBCK, DPYD, COP1, MECP2, SMARCA2, GDA, GRIK2, PIK3CG, PCDHA7, ELOVL2, CAPRIN1, SYNJ1, DNAH10, GUCY1A2, PCDH9, PVALB, ZSWIM6, MED12, ZNF774, TECTA, SLC25A39, VSIG4, YWHAE, BIRC6, RALA, DAGLA, EEF1A2, GABRA4, PAX6, TSN, CLCN4, BTRC, KIT, DMD, H2AZ1, IMMP2L, PCDHAC2, GRID2, PAPOLG, CD276, SYNCRIP, TM4SF19, KIF21B, ATP2B2, OR2M4, ILF2, LAT, CYFIP1, VDR, ADORA3, PRODH, ARHGAP24, DLG2, ASMT, GAD1, PDK2, INPP1, HIVEP2, SYAP1, CECR2, RAD21L1, KDM4C, PLCD4, CBS, FABP7, CNKSR2, PRKDC, MYT1L, ASH1L, RPP25, DLG4, RNF25, CARD11, HCN1, CMIP, RIMS1, NRXN3, LAMA1, CPZ, SLC35A3, SPP2, GABRA1, P2RX4, SLC22A9, CNTNAP2, PLCB1, TBC1D31, ITGB7, TAOK1, SCN9A, PCDHA3, CCT4, MRTFB, CAMK2B, SIN3A, UNC80, NEFL, LZTS2, NTRK1, ALOX5AP, KCNQ3, GPD2, HDAC6, RALGAPB, RASSF5, SNX5, ADAMTS18, GOLM2, MBD5, WNT2, MLANA, PCDHA1, AGTR2, MBD1, GLIS1, TBR1, SLC22A15, HTR7, GRM1, CCDC88C, TPO, FEZF2, RAB19, WWOX, MUC4, DPYSL3, SLC33A1, AFF4, GNAS, BTAF1, FOXP1, PREX1, AKAP9, DCUN1D1, DNER, PTPRC, TERB2, PBX1, DNMT3A, WNT1, SLC6A3, KCTD13, ALG6, ZNF559, TERT, CACNB2, NCKAP5, GPHN, LRRC7, SGSM3, BRCA2, SLC1A1, DLGAP4, IQGAP3, CNTN5, NXPH1, OR2T10, TSHZ3, RAI1, SH3RF2, SMARCC2, MCM4, ZNF8, EPHA6, PACS2, GRIK3, ZNF292, SMG6, GRID1, ELP4, PCDH10, VASH1, UBE3C, PCDHA10, WAC, ERMN, EIF4EBP2, FAT1, HMGN1, NCOR1, DRD1, TMLHE, ZWILCH, WDFY4, MEGF10, OXT, CACNA1B, KIF5C, HNRNPH2, PTEN, CEP290, RASD1, GPR37, PRKD2, UBL7, PCCA, SETDB2, PTPRT, ADSL, FGFR2, DMPK, TRPC6, MNT, CTCF, ATP1A3, GADD45B, AR, ZNF626, PLAUR, ADSS2, NR4A2, ETFB, NIPA1, DPYSL2, NEO1, MEMO1, CACNA1D, GAS2, KIRREL3, ABCA10, CHD7, CHMP1A, PHF21A, KHDRBS2, CHRM3, ARHGAP5, RAB2A, NCKAP5L, PTBP2, AGAP2, CAMTA1, LRPPRC, NFE2L3, RBM8A, TRIO, BCAS1, CPEB4, FLT1, SGSH, C12orf57, PHF3, JMJD1C, DCTN5, PSMD12, CSNK1D, EP300, CNTNAP4, APBB1, SRD5A2, AMT, NF1, HOMER1, NR2F1, CACNA1C, NEXMIF, EIF4E, TPH2, CXCR3, NTNG1, PCDHAC1, SDK1, CPT2, CSDE1, MYH10, ACTB, CDH9, XPC, IL16, SIK1, ADORA2A, DYNC1H1, SPARCL1, SPEN, AP1S2, SLC30A5, PRPF39, GABRQ, FAM135B, RIMS3, GPC6, MYO16, PHRF1, ARNT2, NTRK2, CNTN6, HOXB1, HDAC3, DLL1, NRG1, CX3CR1, KDM5C, GLRA2, TNIP2, SEZ6L2, SLC4A10, BRD4, UBE3A, RAC1, PHF8, UBR7, PCDH15, PTGER3, PPP2CA, SLC35B1, HTR2A, ITSN1, OPRM1, NR3C2, MEGF11, THRA, STX1A, DDX11, KANK1, FOLH1, ATP10A, KHDRBS3, TBC1D23, LAMB1, TM4SF20, UBE3B, STAG1, PRR12, HTR3A, MYO5C, DDX53, TH, KRR1, SHANK2, SETD1B, KAT6A, GSN, DRD3, EXOC3, CNGB3, PRSS38, MBD3, STXBP5, BAZ2B, KCND2, PLN, TRPM1, CDH8, KPTN, BRWD3, NSD1, AUTS2, DIPK2A, PDE1C, MAOA, XPO1, RLIM, DHX30, ARID1B, SLC24A2, TAFA2, ASXL3, PRICKLE1, CIC, TBL1X, FRK, CGNL1, TRIM33, KMT2C, SLC25A27, TRAF7, TUBGCP5, TANC2, CADPS2, DHCR7, COL28A1, ELAVL3, CAPN12, GRIK4, SLC39A11, BST1, PON1, C4B, ESR1, WDFY3, SETDB1, EPC2, KCNQ2, HLA-DRB1, ZSWIM5, TNRC6B, HIVEP3, SLC7A7, CIMAP1D, ARHGEF9, CADM2, SET, GIGYF2, TAFA3, CRHR2, CACNA1A, CLSTN3, CNR1, CNTN3, SYN2, WDR93, MED13L, ATRX, YTHDC2, SETD5, ALDH1A3, BRSK2, NLGN4X, BCL11A, KDM4B, BCORL1, DST, MYO9B, GAP43, DDX3X, TBC1D5, CDH10, GABRG3, HDAC8, PCCB, MED12L, VRK3, MAPK1, TSPAN7, CDH22, ADK, XIRP1, PRICKLE2, EXOC5, PAK1, CDKN1B, USH2A, CUL3, AGBL4, GRIN2A, CNOT3, VAMP2, DVL1, CCNG1, PCDH11X, GRIN2B, NLGN2, PSD3, HDC, GRPR, BCL2, GALNT14, EBF3, ATP8A1, SLIT3, DGKZ, PPP1R3F, LRBA, GABRB1, TCF20, SYNGAP1, USP9X, CD99L2, ZNF548, STXBP1, POLA2, AMBRA1, NTRK3, APP, CLASP1, GGNBP2, CLSTN2, SRSF11, UNC79, FBXO33, ZNF462, MET, HTR1B, DAPP1, SYT17, ITPR1, DENR, MEF2C, ARHGAP32, CUX1, AGO3, TSPOAP1, MEIS2, CC2D1A, ZMYND11, CDH11, KCNJ10, IL6, SATB2, PCDHA13, SLC1A2, IL1RAPL1, NFIA, CD38, HTR3C, FAM47A, PCDHA2, KCNJ15, SRRM4, AMPD1, FGA, SH3KBP1, NUP133, UBA6, NFIX, KMT2E, RORA, NSMCE3, PPP1R1B, SCN4A, TTN, ALDH5A1, SETBP1, SYN1, NIPBL, APC, SNRPN, CTNNB1, CD44, ASPM, NR1H2, KDM3B, P2RX5, SRGAP3, DMXL2, TMEM231, SLC30A3, LILRB2, QRICH1, KAT2B, UBE2H, EPHB2, CTNND2, RAB11FIP5, HERC2, SLC16A7, KCNB1, LZTR1, KMT5B, PCDH19, MYH4, ZBTB20, P4HA2, PRKAR1B, CNTN4, SMAD4, INTS6, CUL7, PTGS2, GTF2I, FHIT, WDR26, PLXNA4, TMEM39B, ACHE, SNTG2, IL1RAPL2, TRAPPC6B, KATNAL1, KCNMA1, SLC27A4, TAF1L, NTNG2, USP45, ERG, AHI1, CIBAR2, RHEB, DPP6, TLK2, MAP2, PLXNB1, ASTN2, GNB1L, RERE, ASS1, DLX6, DLG1, AVPR1B, ESRRB, AVPR1A, PINX1, PAX5, KCNT1, GALNT13, ADCY5, KDM6A, NOS2, PCM1, DNAH17, MYO5A, MAPK8IP2, EML1, SMURF1, PCDH8, PACS1, NEGR1, WNK3, RPS6KA3, PDZD4, NDUFA5, PXDN, HEPACAM, IL17A, KCNJ12, GABRA5, TERF2, ELAVL2, ZBTB16, LEO1, MIB1, TDO2, C15orf62, PLXNA3, SYN3, SLCO1B3, CREBBP, RNPS1, TRAPPC9, ERBIN, GRM8, GRM7, PDE4A, BBS4, MSANTD2, HECTD4, IQSEC2, RHOXF1, PPM1D, ZNF827, SLC6A1, SCN2A, CCDC91, BAIAP2, DUSP15, UIMC1, MFRP, CAMK4, SLC7A3, GAN, PTK7, SLC29A4, RNF38, PRKD1, DEPDC5, SOX5, SEMA5A, NCKAP1, CYP27A1, MARK1, PER1, ANK3, MAL, PCDHA6, DRD2, PEX7, CTTNBP2, PIK3R2, NIPA2, GRM5, DPP10, CLN8, SNAP25, TNN, NLGN4Y, RBM27, MAGEL2, PTPRB, DLGAP1, CADM1, MED13, MYO1E, GPRASP2, DGKK, PLCD1, KCNK7, SLC12A5, AGO1, MTOR, GRIN1, HECW2, JARID2, KIF13B, NUAK1, KATNAL2, FBXO15, LPL, KMO, SPAST, STK39, UPF2, KDM5B, OR1C1, TCF7L2, VIP, ROBO2, POMGNT1, NOS1, UTRN, SERPINE1, PCDHA5, SEMA3F, RELN, BIN1, TGM3, LRP2BP, RGS7, MACROD2, TSLIG3C, NLGN1, CNTNAP5, METTL26, RAB43, KANSL1, TSPAN4, CHD3, HLA-A, GPR85, UPF3B, MTHFR, TRIP12, PPP2R5D, KDM1B, PDE4B, ZNF804A, ATG7, SASH1, OFD1, GPX1, NLGN3, PAH, SAE1, NINL, JAKMIP1, HUWE1, PRUNE2, CDKL5, NOS1AP, DVL3, DIP2A, ARID2, CSNK1E, ODAD4, ABCA7, GRIA1, SUCLG2, RB1CC1, SCN5A, NFIB, FAN1, PAFAH1B2, ZNF517, SNX14, KIAA1586, CCIN, YEATS2, ADCY3, ANK2, IL1R2, KCND3, ADRB2, ADA, EIF3G, RORB, CELF4, SRCAP, IRF2BPL, TAF1, OTUD7A, USP15, BCKDK, CIB2, RAPGEF4, POU3F2, ASAP2, SCFD2, RBMS3, RAD21, ACY1, FCRL6, GPC4, FGD1, MAOB, PRKCB, MYOZ1, MAGED1, ARHGAP11B, RFX3, SND1, BRINP1, FBN1, SLC38A10, ESR2, CACNA1I, RPL10, EMSY, STYK1, NUDCD2, SETD2, VIL1, F13A1, HRAS, ZC3H4, CELF6, ITGA4, POMT1, PATJ, FABP5, GRIA2, EXOC6, GABRB3, GRIP1, TOP3B, NR1D1, ZC3H11A, CDK13, DPP4, SCN8A, EPPK1, NRCAM, ARHGAP33, LAMC3, CACNA1F, PITX1, SHANK3, CDC42BPB, ROBO1, IFNGR1, PRKCA, KRT26, SHANK1, SLC16A3, TAOK2, CEP41, NBEA, POGZ, BICDL1, HNRNPU, LRP2, PNPLA7, SLC13A4, PRKN, CHD1, ADNP, SAMD11, AFF2, ATP1A1, SLC25A24, LIN7B, CHRNB3, GNA14, DLX1, PCDHA12, PTPN11, CEP135, CADPS, MTF1, INTS1, MTX2, DOCK8, MTR, CCNK, CMPK2, DLGAP2, OGT, GRIK5, SOD1, CYLC2, UNC13A, ZNF407, SON, NAALADL2, SYNE1, REEP3, LRRC4, HS3ST5, CASZ1, ACE, PGLYRP2, LEP, VPS13B, CDK8, DLX2, PDCD1, PTCHD1, AHDC1, MCPH1, CCSER1, EN2, ZFYVE26, KCNS3, PYHIN1, ANXA1, NAA15, CHD2, SLITRK5, SF3B1, SBF1, AGO4, BRAF, FER, ANKRD11, PCDHA11, DPP3, KCNJ2, OPHN1, TOMM20, ZNF385B, DLX3, FOXG1, SLC6A8, ICA1, CNR2, ARX, FBXO40, ARHGAP15, NRXN1, OCRL, FMR1, SH3RF3, CASK, EXT1, ATRNL1, POT1, BDNF, DNM1L, EPS8, KIF14, NPAS2, MSR1, LRFN2, SNX19, ASB14, FRMPD4, DMWD, GSK3B, HLA-B, PSMD10, RBFOX1, POU3F3, FOXP2, ARHGEF10, TBL1XR1, IFNG, EGR2, SDC2, CYP11B1, TSC2, TAF6, HYDIN, MBD4, HLA-DPB1, KCNC1, SLC9A9, CTNNA3, EP400, SYT1, MCC, RNF135, DEAF1, EFR3A, RANBP17, CA6, CHAMP1, UPB1, USP9Y, ANKS1B, PCDHA4, TAF1C, DAPK1, DNAJC19, UBR5, SYT3, PHF2, DDC, PHIP, APH1A, AGMO, H2BC11, MCM6, DYRK1A, CACNA2D3, GRID2IP, HDAC4, PAK2, DAB1, UCN3, ATXN7, PER2, SMARCA4, TBC1D7, EXOC6B, DOCK10, GRM4, DYDC2, DIP2C, SHOX, DOCK4, PHB1, SCN7A, SLC45A1, MAPK12, ITGB3, MBD6, FABP3, STAT1, RPS6KA2, OTX1, KMT2A, CNTNAP3, MYO1A, CUX2, ERBB4, PCDHGA11, KLC2, EHMT1, TOP1, USP7, AZGP1, DYDC1, TET2, DIXDC1, PPFIA1, DISC1, ST8SIA2, YY1, IL17RA, ST7, NRXN2, FBXO11, SLC25A14, NACC1, PARD3B, ZNF713, SCP2, CAMSAP2, MBOAT7, CACNA1E, OXTR, PPP2R1B, LNPK, DOLK, NAV2, GIGYF1, SLC7A5, MSN, CDH13, TTI2, GSTM1, MOCOS, CBLN1

Column: Table_8.XLSX-Table_S8-Unnamed_1
Caption: orthologs and DEGs identical to ASD-related genes registered in the AutDB are shown in **Supplementary Tables 8**  Click here for additional data file
Genes (1088): ADAMTS18, SOX5, PAH, NXF2, CYFIP1, KCNK7, ITGB7, CDK8, CDH11, AGMO, CAMK4, KANK1, ADARB1, GAS2, SLC39A11, GPX1, CASZ1, MED12, EPHB6, LRRC7, SBF1, SLC29A4, STK39, KDM5C, PCDH10, ARID1B, LMX1B, QRICH1, RALGAPB, MYOZ1, NRXN1, KIF5C, IMMP2L, DOCK8, CEP135, KAT2B, TET2, MBD6, DDX3X, AMT, SHANK2, AVPR1B, AGBL4, LRRC1, LZTS2, USP45, PITX1, JMJD1C, PPP2R1B, TBX1, CELF4, CIC, NDUFA5, CNTN5, PPP2R5D, KPTN, SDK1, ASS1, EPHA6, SYAP1, ADORA3, KLF16, UTRN, SNRPN, TSC2, UNC13A, PCDHAC2, SIN3A, CCT4, DUSP15, KRR1, PSMD12, SF3B1, CCDC91, CHRNB3, WDR26, MECP2, MYO5C, ARHGEF9, KDM6A, ZC3H11A, NEFL, IL1RAPL1, METTL26, GIGYF2, SLC6A8, UCN3, SCN1A, SETD2, MNT, BRD4, CTNNA2, EP400, TH, ALOX5AP, RAB19, DENR, CNTN3, NCKAP5L, HTR7, STXBP5, PIK3R2, ABCA7, PRKD2, NRXN3, SLC38A10, VPS13B, HNRNPH2, DPP6, DRD2, CPZ, MTR, TPH2, DSCAM, LEP, PAFAH1B2, NCKAP5, PCDHA9, DOCK1, SLC22A15, KCNJ15, SHANK1, GABRG3, DAGLA, FMR1, SYN3, CNOT3, GLRA2, CACNA2D1, NRG1, DLGAP3, ADA, ADNP, PRKDC, KCNQ2, SLC1A2, DIXDC1, CASK, CDH8, RASD1, NACC1, GABRA3, PHF8, NAALADL2, CACNA1D, YWHAE, ESR1, ATP6V0A2, GRID2IP, SCN8A, TTI2, TRRAP, SCN4A, UBL7, PACS2, ADCY5, TSN, NEXMIF, ACTB, STAG1, ANKRD11, ZC3H4, USH2A, GPHN, ASXL3, MEMO1, SYNCRIP, SYNJ1, UBR7, MCPH1, SYN2, SH3KBP1, RASSF5, OPHN1, ARID2, PSMD10, SEMA3F, IFNGR1, EIF4EBP2, OXT, PDE4B, BCAS1, MED12L, GPC6, NTRK2, ZBTB16, CXCR3, SCN9A, PEX7, BIN1, P4HA2, SLC33A1, AGO3, PSD3, DMPK, VIP, KIF13B, ADSL, PCDH11X, ADK, DIP2A, ADSS2, VIL1, AR, DEPDC5, PTPRB, AMPD1, EPC2, SON, POMGNT1, PCDHA3, CACNA1H, CDKL5, CDH22, CDH9, WNK3, TRIP12, SETBP1, NLGN3, TECTA, HECTD4, DPP4, AVP, GABRA5, AHDC1, ILF2, TAOK2, CSNK1E, NAA15, CLSTN2, TERF2, F13A1, ABCA13, SCN2A, SSRP1, CIMAP1D, TRPC6, CSDE1, BCKDK, EPS8, MFRP, SNX19, LRFN2, PAK2, SNX14, HTR3A, PDE4A, BST1, THRA, LRP2, GALNT14, KMO, DLGAP4, PAX5, GRM1, RAB43, RELN, HTR1B, TAF6, RHEB, WNT2, TAFA3, PHF3, MAP2, LAMA1, CHAMP1, NR4A2, SUCLG2, CACNB2, MBOAT7, CPT2, MAPK1, DMD, NOS2, GAN, MAL, PTPRC, GATM, HOXA1, ITGB3, ST8SIA2, GGNBP2, DNMT3A, EXOC6, LAMC3, SPP2, MYO1A, ASB14, KDM1B, MOCOS, SETDB1, MSANTD2, YY1, SLC30A3, LRPPRC, NIPBL, FOXG1, DNAH17, CAMSAP2, TCF20, PTGER3, PRSS38, MEF2C, TBR1, PPP2CA, CHMP1A, BTRC, AFF4, VAMP2, SATB2, DVL1, SYT1, ANK2, CECR2, MTX2, PCDH9, RALA, POU3F3, RAC1, RPL10, NCKAP1, MARK1, MET, SYNE1, MUC4, DIAPH3, STAT1, GRIP1, RAD21L1, GRPR, SNAP25, LPL, DHX30, SLC45A1, SPEN, ASH1L, BCL11A, IL17RA, GPR85, CLCN4, KIRREL3, ROBO2, ATG7, RBM27, ZNF18, VLDLR, POU3F2, NUP133, EIF3G, RBFOX1, MIB1, FRK, PAPOLG, KMT2E, MED13, HIVEP3, TM4SF19, NFE2L3, ANXA1, AMBRA1, CCDC88C, SLC7A3, SLC7A7, ERMN, NF1, NSMCE3, VDR, LZTR1, PGLYRP2, KHDRBS3, PINX1, NR3C2, RPS6KA3, ELAVL2, KCNJ12, C4B, GABRQ, KDM3B, AFF2, KDM4B, FBXO11, GIGYF1, MCM4, INPP1, DIP2C, RORA, FAM135B, HUWE1, GABRB1, WAC, MYO1E, DLL1, ZFYVE26, PHRF1, OPRM1, CDH10, IL6, KCNC1, PLXNA3, NIPA1, PCDH8, CIB2, CNGB3, SIK1, AVPR1A, SLC4A10, PCDHA1, EEF1A2, DHCR7, ATP2B2, DGKZ, BICDL1, ADCY3, CD38, FABP5, SMC3, FAN1, TNIP2, ZSWIM6, CHD3, VRK3, TBL1XR1, PCCB, SCN5A, POMT1, SLC35B1, SHANK3, H2AZ1, SYT3, SYT17, GRIN1, PCDHA12, EBF3, HDAC6, SRCAP, CELF6, DPP10, MAOB, HOMER1, HRAS, SRD5A2, NLGN1, PLCD1, TSPAN4, ZWILCH, GABBR2, AGO4, UPB1, ANKS1B, CYP11B2, ERBB4, CHD7, GRIA2, PLCD4, EHMT1, PDE1C, SNTG2, ICA1, KCNB1, DDX11, PRKCA, USP15, CACNA1C, CTNNA3, RPP25, PRODH, POLA2, SMAD4, PDCD1, BTAF1, TSPOAP1, TERB2, BRWD3, ATP1A3, CCIN, MCM6, AP1S2, PBX1, SYN1, ERBIN, PRR12, TRIM33, UBN2, FABP3, TLK2, KCNMA1, ESRRB, CD44, MRTFB, DPP3, CLASP1, TMEM231, DOLK, CNTNAP3, MBD4, ERG, GRM4, SLC27A4, UIMC1, HDAC8, KAT6A, PXDN, CADM1, CADPS, CNR2, AGAP2, CDC42BPB, ANK3, SCP2, ARX, RAB39B, SMARCC2, ROBO1, PNPLA7, GNB1L, HDAC3, CDH13, KRT26, FAM47C, GSK3B, FGA, TRAPPC6B, DDC, ATP10A, CBLN1, MSR1, DOCK4, ARHGAP11A, RERE, PLPPR4, BBS4, PHIP, CGNL1, RIMS1, SMARCA4, TOP3B, CUX2, DYDC1, BCORL1, DLX6, SLC25A14, SLC6A4, HECW2, KMT2C, MEIS2, FGD1, NELL1, CACNA1A, HYDIN, TDO2, OTX1, PTEN, HEPACAM, RNF25, SLITRK5, PLAUR, PTGS2, SMC1A, GDA, SAMD11, SLC12A5, ATXN7, GOLM2, IL17A, TMEM39B, ATRX, P2RX5, CNR1, SRRM4, KCND3, SMG6, CHRNA7, BRCA2, WDR93, CSMD1, ST7, NRP2, RLIM, NTRK1, GABRA4, RAB11FIP5, APC, ATP8A1, EP300, ABAT, ITPR1, RAD21, PRKCB, PPM1D, MAPK12, RANBP17, HNRNPU, PCDHA7, STYK1, AZGP1, DCTN5, KIF21B, ARNT2, NCOR1, NFIA, SPAST, BIRC6, C12orf57, PAK1, CUX1, CAMTA1, BRINP1, FHIT, GRM5, CUL7, ADRB2, ESR2, GAP43, MSN, SETDB2, GRIK3, PARD3B, RBM8A, MYO16, DISC1, CCNG1, SLC1A1, PAX6, TSLIG3C, CMPK2, BRAF, EMSY, TANC2, PCM1, RNPS1, PPP1R3F, RIMS3, UBA6, APP, STX1A, DPYD, CACNA1I, BDNF, DLGAP1, ALDH5A1, CNTNAP2, TRPM1, ARHGEF10, PCDH19, MTOR, SLC9A6, UNC79, YEATS2, CNTN6, PHF21A, CTNND2, OGT, COP1, SGSM3, LRP2BP, AKAP9, ADORA2A, DAPP1, REEP3, NINL, CPEB4, DST, TNRC6B, WDFY4, TRAF7, USP7, DNAJC19, FAT1, CACNA2D3, DYDC2, PCDHGA11, TAF1, SRSF11, LRBA, TOP1, UPF3B, ARHGAP5, TSHZ3, DLG2, RFX3, SLC13A4, FRMPD4, USP9X, MBD1, CHD5, MLANA, DUSP22, MAGED1, LRP1, CEP41, MYO9B, PHF2, ARHGAP15, CAMK2B, PRKD1, IQGAP3, SLIT3, TBL1X, DPYSL2, CEP290, HDLBP, SETD1B, FCRL6, ZSWIM5, SEZ6L2, SYNGAP1, SERPINE1, CHD2, PCDHA11, KCTD13, PLCB1, SPARCL1, SLC25A27, DMWD, GRIN2B, CLN8, SH3RF2, DRD3, NR1D1, CHD1, KIF14, ALDH1A3, CIBAR2, NTNG2, TSPAN17, GUCY1A2, FABP7, VASH1, GRIA1, PPP1R1B, RNF38, KCNQ3, KATNAL1, PRICKLE1, RAB2A, SLC25A12, GABRA1, OTUD7A, AHI1, SNX5, WDFY3, MACROD2, HSD11B1, FGFBP3, SAE1, KCND2, MTHFR, ELAVL3, NFIX, P2RX4, SCFD2, NFIB, RIT2, IL1R2, MAPK3, HTR2A, TSC1, ASAP2, FLT1, RPS6KA2, HCN1, IFNG, KANSL1, PCDHA2, LIN7B, EN2, CMIP, PVALB, ARHGAP33, MBD3, OCRL, LAMB1, WNT1, CDK13, PDZD4, BAIAP2, DLX3, TERT, CAPRIN1, MAPK8IP2, NR2F1, UBE3B, PCDHA5, XPC, GPRASP2, DLG1, ELP4, CNKSR2, BAZ2B, PCDH15, DNAH3, KCNS3, SLC6A1, MDGA2, DMXL2, KCNJ2, DGKK, TPO, SLC16A7, ACE, PRKAR1B, OFD1, CACNA1E, GRID1, SLC9A9, LAT, EGR3, HDAC4, GLO1, NSD1, KATNAL2, SMARCA2, NAV2, HMGN1, DVL3, EXT1, ACY1, BRSK2, PRPF39, RBMS3, HCFC1, SLC35A3, NUDCD2, TBC1D5, GLIS1, GPR37, RNF135, CADPS2, NXPH1, TM4SF20, UBE3C, GRIK5, THBS1, MAOA, GABRB3, GPC4, KDM5B, TOMM20, WASF1, MTF1, IQSEC2, PPFIA1, CHKB, ZNF292, NBEA, KLC2, PTK7, NR1H2, TBC1D23, CTNNB1, ACTN4, GSTM2, EPPK1, PACS1, SLC6A3, LRRC4, GRIK4, DCUN1D1, EXOC5, CCSER1, SLC7A5, DAPK1, DYRK1A, CSNK1D, INTS1, GRID2, SCN7A, HS3ST5, EIF4E, IL1RAPL2, DRD1, APH1A, SH3RF3, SET, RORB, MYH10, NIPA2, KDM4C, PCDHA6, CNTNAP4, RAPGEF4, TBCK, PLXNB1, KMT2A, SMURF1, GNAS, CCNK, LRFN5, TBC1D31, LEO1, CACNA1F, DLX2, HDC, SRGAP3, CHD8, GRIN2A, GNA14, PTCHD1, FBXO40, TBC1D7, UNC80, PER1, TNN, HOXB1, PATJ, KDM6B, GALNT13, FOLH1, GPD2, CREBBP, ZMYND11, TAOK1, ATP1A1, DLX1, MC4R, DLGAP2, MEGF10, PRKN, SLC22A3, CD99L2, GAD1, ODAD4, CRHR2, CAPN12, DLG4, KCNT1, UBE3A, CAMK2A, IRF2BPL, GTF2I, NPAS2, MYO5A, NUAK1, CYP27A1, FER, PLN, PER2, ACTL6B, EXOC6B, USP9Y, PCDHA4, TGM3, YTHDC2, CACNA1B, KCNJ10, PRUNE2, EFR3A, FOXP1, CC2D1A, ELOVL2, GPR139, KMT5B, RAI1, AGO1, ITSN1, PCCA, SND1, NLGN2, PDK2, SLC25A39, ALG6, PTBP2, UBE2H, PHB1, KIT, CYLC2, FOXP2, LNPK, MEGF11, H2BC21, FEZF2, COL28A1, APBB1, SLC16A3, VSIG4, SETD5, PECR, SLC24A2, SLC30A5, FBXO33, MYT1L, PTPN11, TSPAN7, EGR2, ZBTB20, CHRM3, DNER, HIVEP2, TMLHE, SEMA5A, NTRK3, XPO1, PAFAH1B1, TAFA2, DEAF1, GADD45B, CTTNBP2, INTS6, ATRNL1, DCX, PRICKLE2, ARHGAP32, UPF2, PCDHA8, GRM7, ASMT, NRCAM, GSN, NOS1, DOCK10, OXTR, TUBGCP5, EXOC3, ACHE, CLSTN3, PON1, AGTR2, CARD11, DAB1, ITGA4, UBR5, MED13L, PREX1, TTN, DPYSL3, PLXNA4, SGSH, NRXN2, CBS, CDKN1B, NEO1, CD276, MAGEL2, EPHB2, MYH4, CNTN4, ARHGAP24, FBXO15, TYR, FBN1, BCL2, ETFB, DYNC1H1, CX3CR1, GRM8, DNAH10, TAF1C, TCF4, STXBP1, RB1CC1, TRAPPC9, ASPM, SDC2, TRIO, MCC, JAKMIP1, DIPK2A, RGS7, PIK3CG, CTCF, APBA2, MBD5, HERC2, EML1, NTNG1, NOS1AP, JARID2, AUTS2, KHDRBS2, TCF7L2, POGZ, DNM1L, AGAP1, SLC25A24, GRIK2, CADM2, PCDHAC1, NEGR1, FGFR2, SOD1, CUL3, XIRP1, SASH1, PTPRT, WWOX, ASTN2, CACNA1G, IL16
